Paper: PMC13710011
Source: Rummagene, which extracts columns of genes from supplementary tables. Genes are given as human symbols even where the study used another organism, and not in the table's order.

Column: DataSheet1.docx-2-Protein_symbol
Genes (57): ABCE1, AGK, AIFM1, AIFM2, ATP2A2, BRAT1, BSG, C1QBP, CIAO1, DDX20, DGKA, DNAJA1, ERAL1, FASTKD4, FHL2, FKBP8, FOXK2, HDAC1, HSD17B8, IMMT, KEAP1, LETM1, MCL1, NDUFA10, NDUFAF1, NDUFB11, NDUFS1, NDUFS2, NDUFS3, NDUFS8, OGDH, PELO, PLK1, PRPS1, PTPN2, PUM1, RAB32, RAC1, RB1, RHOA, SDHA, SFXN3, SLC25A13, SLC25A19, SLC25A21, SLC25A36, SQSTM1, STAT2, TFRC, THBS1, TIGAR, TIMM44, TIMMDC1, TP63, TPM1, TRAF2, TXLNA
